Paper: PMC8586701 (part 2 of 2)
Gene lists read by software from the paper's tables and supplementary files (Rummagene). Names were converted to human gene symbols, whatever the organism studied; row order is not kept.

Column: DataSheet9.XLSX-DHA-elements
Caption: Click here for additional data file
Genes (118): CYP3A4, NGF, GPT, MAPK8, FOS, ARRB2, NRG1, FAAH, CYP1A2, VCAM1, CAT, KCNMA1, CASP3, TJP1, MMP9, DBH, CAV1, SLC2A1, P4HB, AKT2, PIK3CG, TNFRSF1A, CYB5A, TP53, CREB1, VEGFA, AKT3, PPIG, ABL1, ICAM1, HCRT, POMC, NOS2, PENK, UCP2, NR4A1, NQO1, MAPK14, GSK3B, MAPK3, SRD5A1, SOD1, CXCL8, CASP9, NOX4, BECN1, BCL2, AKT1, ATP1A2, TH, FGF2, ESR1, ABCC2, PIK3R2, DRD2, YWHAH, CASP8, MAPK10, PPARG, NLRP3, BRAF, MTHFR, SLC1A2, MAPT, PRL, HPRT1, GPX4, ALPP, APP, NOS1, ADRB2, COX5A, CGB5, SNCA, CTNNB1, CAMK2G, HMOX1, BAX, NFKBIA, IGF1, GHRL, GRIN2A, IL6, EGF, ANXA5, KRAS, APAF1, SIRT1, PIK3R1, EGR1, ITPR1, FABP3, TNF, ACE, SOD2, APOE, SQSTM1, GSTO1, OXT, PLAT, IL1B, HSPA5, MMP1, ADRB1, PRKCE, CYP2E1, MTOR, SRC, FTH1, CYP2D6, NFKB1, BDNF, SIGMAR1, ABCB1, CPT2, JUN, GPX1, GRIN2B

Column: DataSheet9.XLSX-EPA-elements
Caption: Click here for additional data file
Genes (176): GRM2, CPT2, NPY, PRKCE, PDYN, ATP1A2, GRIN3A, SNCA, CTNNB1, GRP, ABAT, MAOA, GRIN3B, PNOC, CAT, PPIG, DDIT3, GABRA6, CAV1, CASP8, KRAS, ANXA5, IL1A, CHRNB2, SETD2, VCAM1, MAPK10, DRD1, GAL, APP, GRM3, TAT, SOD2, BDNF, ALPP, NFKBIA, SRC, GDNF, PDE4A, JUN, COMT, BCL2, CD209, SLC6A4, GSTT1, MAP2, SLC1A2, ACHE, KCNQ1, GSTM1, OPRK1, MAP2K4, BRAF, SLC22A5, GRIA2, GAD1, PIK3CG, GCLM, FMO1, GHRL, UCP2, MAOB, BECN1, CES1, HMOX1, MAPK14, CXCR4, MMP9, PIK3CA, DRD2, KCNMA1, MMP1, POR, F2, NFKB1, CYP3A4, GRIN2B, KCNH2, IL1B, GRIN2D, MAPK8, ACE, CNR1, GABRG2, CASP9, NGF, SLC6A3, VEGFA, FMO3, TH, GABBR1, CREB1, OXT, NOS1, ADORA2A, TAC1, CYP2A6, ARRB2, CNR2, GABRB2, CYP2E1, HRH3, CGB5, TNF, EGF, TP53, SDHB, CYP1A2, GAD2, PIK3C2A, SLC18A2, FGF2, OPRD1, APOE, GUSB, HPRT1, CHAT, GRIN2A, DLD, RPS27A, TNFRSF1A, ANKK1, CCK, CYBB, FOS, MAPK3, GABRA2, GRIN2C, MB, CXCL8, GPT, GRIA3, NLRP3, DRD4, PPARG, CHRNA4, ABCC2, OPRM1, PSMC6, CHRNA2, CASP3, SLC6A2, DRD3, IL6, CAMK2G, FTH1, SIRT1, COX5A, HSPA4, GRM1, GRIN1, HCRT, GSTP1, PLAT, MTHFR, DBH, GABRA1, ESR1, ICAM1, NQO1, GFAP, IGF1, ABCB1, RYR1, TPH1, PLAU, SOD1, NOS2, AKT1, CHRNA7, NTS, MAPT, CCKBR, EGR1, ITIH4, CYP2D6

Column: DataSheet9.XLSX-Astaxanthin-elements
Caption: Click here for additional data file
Genes (32): DRD2, SRD5A1, KRAS, F2, BDNF, NOS2, TP53, SOD1, CASP3, ABL1, HMOX1, FOS, PRKN, JUN, NGF, EGF, MAPK3, MAPK14, COX5A, NFKBIA, CREB1, MAPK8, CYP3A4, MMP1, AKT1, TH, IL6, CXCL8, TNF, APP, IGF1, CAT

Column: DataSheet5.XLSX-DHA-elements
Caption: Click here for additional data file
Genes (880): SQSTM1, ABCB1, MC2R, NOX4, MYCN, GRIN1, STX3, PEBP1, PLA2G4B, PCYT1B, CD36, SLC4A4, FMO3, ADRB1, APRT, APOE, CYB5A, MYD88, GSK3B, FGF16, GRIN2C, TF, LEP, GMFG, GYPC, CALCA, CCNA2, LPCAT3, BID, RYR1, CCNH, PLAT, PDXDC1, HLA-DPA1, SDC1, CYP3A7, TNFRSF10B, GDF2, FGF19, FABP3, IGFL4, GABRB2, RXRG, YWHAZ, HGF, CCNB1, SLC22A5, UGT1A9, FYRD1, EGR1, LY96, SLC10A6, SOD2, DRD4, LTBP3, CHRNA2, PITPNM1, GDF15, NOS1, ACSL1, CCL2, BMP5, TIMP4, FOXO1, GPR32, TERT, NXPH1, FADS2, DAGLA, CDK2, NRG1, SLC2A1, FGF21, KLK3, RXRB, POLR2L, KCNH2, PLA2G4D, SIRT1, PLIN2, CEL, MMP2, OPRK1, GRM3, NUDT6, ACOX1, PLA2G3, CES1, NR4A2, STAT5B, YWHAG, HSPA5, CYP4F3, SLCO1A2, ITIH4, NR1H3, NRG4, STAT5A, RBP3, CTSD, ALPI, PLD1, YWHAH, COX5A, PRKCB, CASP9, CHRNB2, CYP17A1, CCL5, CYP19A1, ACAA1, GAS1, PEX16, IL1B, GLG1, MYRF, FGF10, ALB, CTSL, IGF2R, FGF4, MLX, SYCP2L, FGF14, BMP3, HPRT1, JUN, LTBP4, CYBB, GAL, CASP6, TAC1, LGALS4, NPPA, ALOX15, INTS8, GABRA1, AKT1, PGR, SLCO1B3, GABRA2, BMP10, IL6, PIK3R4, CASP7, ARMS2, SMPD2, CHAT, PNOC, SERPINE1, ADAMTS3, GNRH2, PRKN, TLR4, ACOT4, SLC22A8, GNPAT, THPO, RARA, COMT, PDGFD, TNXB, HMOX1, CAMK2G, PPBP, UMPS, CTNNB1, PLA2G2A, PNPLA3, MIP, STS, PRKAA1, DRD2, MAP3K1, NPTX1, IKBKB, PTGS1, BCL2, FLT4, PPARG, CCKBR, ANKK1, IL18, MTOR, CLC, SREBF2, OXA1L, SLC2A2, SOD1, MAPK1, GPX1, KEAP1, GABRG2, PLSCR2, OGFR, VEGFD, FOXG1, SLC23A2, DDIT3, CDKN2A, CGA, ESR1, CYP2J2, CYCS, BCL2L1, CDK4, SERPINA6, THBD, DRC4, BDKRB2, STAT3, PLA2G5, BMP6, FGFR3, NOS2, MAP2, CASP8, YWHAQ, ATP8B2, IFI27, LYPLA2, NTF3, ITPR1, MAPK3, SEMA3A, YWHAB, HSD17B13, SERPINA7, SNCA, FGF11, TH, BECN1, CDC25C, FDPS, ADAMTS4, PIK3C2A, ACOT2, SLC27A6, FGF20, SPON1, LIPG, RBP4, PITPNM3, BCL2A1, FBP2, BAD, SULT2A1, FGF1, BDNF, PRDX5, SULT1A3, GPD1, PRKCA, CYP2U1, IGFBP1, CYP11A1, KIT, ANXA5, AKT2, FGF13, PLA2G12A, MAPK8, IL10, LEFTY2, SMPD1, SLCO2B1, PROK1, SLC6A3, PLD2, ELOVL5, PRKACA, PRKCD, PPA1, GDNF, CD79A, DIABLO, LTBP2, ATP8B3, SEMA5A, GAD2, SULT2B1, ICAM1, TLR6, UCN, NQO1, CXCR4, SLC10A2, CYP2C9, AGXT, TOP2B, PLD4, ADAMTSL1, NGF, VWF, RXRA, PRKAB1, CNR1, TJP1, MAT2B, IL1A, CASP4, GUSB, GSTP1, PLA2G4F, LACTB, PDGFC, CHRNA4, FGFR1, GSTO2, GFAP, UGT2B7, PLPP3, NPTX2, MLXIPL, ADGRF1, PDIA2, GRIN2A, GRP, PEBP4, ABCB7, TOP1, SAA1, DRD3, NAMPT, MYC, GATA6, NFKBIA, KCNE1, CXCL12, PLSCR5, GRM2, PDPK1, MDK, MTCH2, HPGD, ADORA1, ACADL, KNG1, ATP1A2, DRD1, MFSD2A, PDYN, BGLAP, FGA, CYP1A1, F2R, LCT, KCNN4, ATP11A, GPR84, PDP1, PCTP, OPRD1, DPAGT1, PLA2G4A, HPD, OXTR, GNRH1, PTPA, PIK3R1, LCAT, TLR2, LRAT, FLG, CDKN3, PLA2G15, PRC1, RPS27A, PGD, HSD3B1, ELOVL2, GDF6, GPX4, SLC1A3, PGF, FAAH, LPCAT2, G6PD, SERPINF1, MAPT, HBEGF, MS4A1, CYP1A2, UGT1A1, TGFBR3, PIK3R3, SETD2, GFER, KRAS, PPARD, CETP, SLC1A2, DLD, SOCS3, LHB, PPIG, GABRA6, ATP8B4, NPY, ABAT, PSIP1, MAOA, PLSCR4, CD59, PLA2G4E, PLCD3, TGFBR1, PPARA, RNF146, ABCB4, PLA2G1B, RHO, ACSL4, APOB, VEGFB, PRSS8, TSHZ3, PSMC6, SLC1A1, PAX5, HIF1A, AR, PLIN1, GABBR1, PEMT, DUSP1, TNFRSF11B, CXCL10, PLA2G2C, PRKCE, IRAK1, TGFB1, PTDSS1, FADS3, PDE4A, KDR, FGFR2, DBN1, PTGS2, CHRNA7, SLC6A2, MAP2K4, GDF9, PIK3CG, CASP3, C1orf87, HSD17B2, CHUK, INCENP, CASP10, CYP2C19, FABP7, PRL, SEMA4G, TALDO1, KCNMA1, TAX1BP1, SOAT1, FGF22, RAC2, PENK, ABCG5, NR1I3, FGF17, GDF10, FABP5, NGFR, EGF, E2F1, GDF5, KLF10, CYP4F2, GAB1, NRP1, ADORA2A, CHKA, INS, CP, TNFRSF11A, PDGFA, TNFRSF1A, GLRX, PEX2, MMP9, IL5, APOA5, JAK1, MOGAT2, GGT1, CXCL8, IQCJ, BAX, CCL20, VEGFA, IL2RA, TGFA, CD209, MB, SLC18A2, GSTT1, HADHB, PARP3, SLC4A8, MCL1, PARK7, DPP10, SERPINF2, BMP8A, STIM2, ZNF536, CAV1, BMP2, CD14, BDH1, FADS1, TNF, NRG2, CFH, FGF6, BMP7, CLEC11A, ATP11C, GRIN3A, RHOA, TRAF6, FASN, LIPC, PON1, CPT1A, PBX1, UCP2, P2RY12, POMC, F2, SERPINC1, MTHFR, SLC23A1, PLB1, BEST1, PTDSS2, RAC1, GPC6, ATP8A1, TP53, MAPK14, GHR, SRD5A1, CASP2, BRCA1, CYP21A2, XDH, NFIA, SMAP1, UCP1, H3C15, PLD6, JADE1, CDKN1B, OPRM1, GZMB, GH1, PIK3CA, CYP2C8, SAA4, NFKB1, ABCC2, SLC27A4, GRM1, LGSN, ACE, HMGCR, BCL2L12, PMP2, F3, BTC, FGF23, NRG3, TPH1, ADRB2, GRHPR, VEGFC, LIPE, ACOT1, ANGPTL6, SLC17A5, GHRH, GPT, SGMS1, MET, S100A9, IL2, MAPK10, MAP2K1, ADIPOQ, CDKN1A, HSPG2, NTF4, IGFBP3, VAMP1, IL17A, SCD, PIK3R5, EFS, CYP2D6, PLAU, CYP3A4, S100A12, PTH1R, CRP, FEN1, ACOT7, IFNA1, HSPB1, GSTO1, SEMA4B, SRC, SLC5A6, FOXP3, CREB1, FGF2, CNR2, HADHA, PLA2G6, HBG2, MMP13, SORL1, TAT, LDLR, EPO, CHPT1, HMGCS2, CCN2, THBS1, ATP10D, GRIA3, FGF8, STAT6, TXN, RAB3IL1, ACSBG2, SNAP25, DBH, IDE, NRP2, PEX26, PLA2G2E, XIAP, FAS, GALNS, NTRK2, ESRRB, TGFB3, ARRB2, IL2RB, BMP1, AGPAT4, PCK1, NRIP1, FTH1, GRIN3B, ODC1, PDGFB, SLC5A1, FASLG, ATP8A2, CRIPTO, NFE2L2, PLA2G10, IGF2, POR, ABCD1, LPA, RASGRP1, CYP2E1, ADCY10, GCKR, GAS6, SELE, ALOX5, ATP10A, ACSL5, SHBG, HOGA1, OXT, ABCB11, APAF1, MMP3, SCP2, ALOX12, ADCY1, CYP26A1, CAT, PNPLA6, ABCG8, TM6SF2, CRH, HCRT, ALPP, TTR, GK, GCK, SGMS2, ACHE, GRIN2D, FGF7, NPC1L1, FFAR3, NTRK3, CDC42, SEPHS1, PDGFRA, NTS, TBXA2R, HSD3B2, LTA4H, PCYT1A, OLR1, FABP12, F7, MAOB, CYP4V2, IGF1R, SLC27A1, LEFTY1, MAP1LC3B, CEPT1, GCLM, S100A8, BMP4, AREG, IL3, JAK3, LPL, KCNQ1, APP, GHRL, ELOVL4, IL4, PLA2G2F, LYPLA1, YWHAE, PRKCG, SPRR2F, PLA2G2D, CTLA4, LPCAT1, NLRP3, SLC2A3, ATP8B1, ARFGAP1, FGFR4, PTEN, ALPG, ATP9A, PLA2G7, HDGF, KITLG, ADAMTS5, IL9, TIMP1, BRAF, LTBP1, STOM, PITPNB, GRIA2, CGB5, AGPAT3, ATP11B, ABCC11, TMEM258, PLD3, PTN, MMP8, CASP5, GPX2, GSR, CCND1, SLCO1B1, MYB, ARSH, BCL2L11, FGF12, PIK3R2, SYP, GSK3A, SDHB, RUNX1, CSF3, TIMP3, BIRC5, SCGB1A1, ATP10B, PDGFRB, CCK, MMP1, CPT2, PCNA, PTH, TLR1, NR1H2, FLT1, P4HB, FGF5, PLSCR3, ACP3, MAP3K14, SLC6A4, BCL2L15, NOS3, APOA1, PTGES2, TKFC, PITPNM2, SREBF1, GSTM1, TXNRD1, PLA2G12B, SLC30A3, CSF2, SLC22A6, CFLAR, CFTR, HSD17B4, IFNG, TPT1, ABCA1, SLC8A1, CDK1, FGF18, FOS, PITPNA, TIMP2, MMP7, F5, FFAR4, PLA2G4C, AHSP, EGFR, PLSCR1, GAS2, ALPL, PLTP, TNFSF11, CRYAA, TFRC, HRH3, NR4A1, SLC2A12, UTS2, NR5A1, VCAM1, FMO1, NTRK1, VDR, ENPP2, SOAT2, GRIN2B, GAD1, BIK, ABL1, GRK6, CYP2A6, COG2, PARP1, IGF1, OGN, DLG4, TYMP, AKT3, FFAR1, TGFB2, CSF1, SIGMAR1, MPO, CASP1, AIFM1, SELP, SCARB1, HSPA4, GH2

Column: DataSheet5.XLSX-EPA-elements
Caption: Click here for additional data file
Genes (1032): SLC7A11, IDO1, NAGLU, OPRD1, CYP2B6, PIK3R2, GRIN3B, MUC5AC, ALK, ACOT8, DDX42, S100A9, SLC6A4, GPX4, CCL20, UGT1A8, CD47, SCD, F5, AKR1B1, ADAM10, ITFG1, ENPEP, GRIN2D, ARMS2, KCND2, TPO, ENPP2, ACSL3, GABRA1, BACE1, ADAMTS4, DUSP2, PPARG, CMA1, SERPINF2, BCL2L1, GFPT1, CACNB4, ESR2, CAV1, IL17A, IKBKB, RPS6KA3, ACOT1, SLC22A5, RARA, RPS27A, ETS1, IL11, DDC, APOB, ME2, HSPD1, TRPA1, IVL, NR4A1, CHRNA4, IL13, TNFSF11, GSTO1, ABCB1, IL2RA, MDH2, KRIT1, GRIK4, FCER2, SLC4A7, IL2RB, DPYD, SLC6A3, SIRT1, EEF1A1, KCNK5, CASR, PLAT, FABP7, NADSYN1, GAD1, AKT2, NFKBIA, GABRA5, SCN10A, TRPM8, ATF4, SLC2A1, GPR32, MYB, DLD, ADORA2B, UGT1A1, TRPV4, NFIA, NLRP3, MTHFR, ADORA3, TLR3, CCL5, MB, DGKQ, TIMP3, GSK3B, ELOVL4, NPY, F2, CGB5, VIM, NAMPT, CACNA1S, THBD, GRM4, APRT, TUBA1A, G6PD, CHRM2, GRIK2, LEP, LIF, GRIK1, VWF, NEDD4, CYP3A4, CHUK, GAST, SETD2, SREBF1, FOLH1, CYP1A2, PLTP, S100A12, TACR3, KCND3, LTF, POMC, GABRD, GABRR1, KCNC2, TMEM258, FABP3, GRM6, DCK, STX1B, IL5, IRS1, TKT, LDLR, PML, F3, TIMP1, NAGS, THBS1, SERPINA5, PDK4, GNAI1, ANXA5, GCKR, CXCL1, SLC16A10, RHOA, BMP6, HSPG2, ERAS, CSF3, CD209, GCLM, ADCYAP1, CMKLR1, KRT12, GSR, RIMKLA, MYRF, MYC, SERPINA7, ORM1, ASNS, SFN, MT3, GMPS, ALOX12, NTRK1, HBB, CACNA1D, PENK, CHRNB2, HIF1A, PTH, ABCC8, B2M, NPAS3, SCG2, FFAR4, SQSTM1, SGCB, KCNE1, LPO, KCNA10, PPARGC1B, STS, TOP1, CDKN1A, ELOVL5, VIP, SOD3, RSAD2, UGT1A7, MMP9, CNR1, CDKN2A, PLA2G6, LOX, HSPA1A, AXL, SNCA, NFE2L2, CHRNB3, NPPA, TNXB, MAOA, AKT3, CRAT, ODC1, ASIC1, PPAT, FLI1, SLCO4C1, CD58, DUSP19, CD160, IL2, HRH2, ACOX1, DNMT3A, LDHA, PMP2, MMP1, SDHB, SCARB1, GRM2, PAFAH2, KCNQ1, NT5E, ALPP, LGSN, GPX1, ACHE, IFNA1, BNIP3, TRIM52, VCAM1, PRKAR1A, KITLG, TACR2, KCNC1, PRKN, ARSH, ACOT2, TGFB1, CASP8, F7, TRPV1, SULT1A1, GABRB1, PRDX5, PLCB4, EIF2S1, PGM3, AASS, SLC22A8, LYVE1, AHR, TRPV3, CFP, CHAT, RARS1, CA2, SLC27A1, CAMP, PTEN, CTSG, HSD11B2, CYP27B1, KCNC3, SLC4A8, HCRT, GRM1, PLP1, CHRNA2, ALOX15, SERPINC1, AR, ADIPOQ, RAC1, UGT2B7, SEPHS1, YWHAQ, AKR1C1, NR1I2, CYP2C9, GAL, PLA2G4A, MAP10, CDK12, GRIK5, PRKCA, CHRNA5, CANT1, KCNA3, SCN5A, CETP, EPRS1, TNFRSF11B, AKR1A1, OAT, PIK3CA, EPHX1, JAK3, AZIN2, PDPN, FH, NR1H3, FAH, GRP, HSPB1, GLUD1, MAPT, CYP24A1, PTGER2, CLEC4M, DIABLO, DRD3, SLC25A18, HMGCS2, CASP9, APOE, HMGCR, MAP3K1, FGA, SLC26A5, TFF2, SLC22A11, TXK, EGR1, PLD1, KCNJ13, DDHD1, RIMKLB, AGPAT3, KCNA1, PPARA, SLC4A4, UCP2, ITPR1, KYAT3, FGF23, DHFR, CEL, GDNF, DDIT3, PEPD, NTRK2, IGFL4, PARP1, CYP1A1, GGCX, CYP4F2, CRP, EGFR, GLUD2, NRG1, SLC22A6, GSTM1, PHB2, HBG1, ACOT4, PSMC6, PIK3R1, FMO3, SYCP2L, LCAT, SIK2, CYP20A1, CYP2C8, MAP2K4, GABRA2, ADM, GRIA2, GOT1L1, FXN, ALDH9A1, PTPN11, HELLS, CACNA1B, PLIN2, PLCB1, LTA4H, RB1, PLA2G7, INCENP, CD59, ATP1A1, CSF2, NTF4, TSHZ3, CTPS2, ALB, VEGFA, GABRR2, UGT2B15, TNFRSF1A, BCHE, SCN3A, AMPD3, SLC27A6, MUSK, CYP4V2, YWHAH, SLCO1B1, IFNA2, MAPK8, TAF4, RPS12, GPT2, SCP2, IL18, BID, CEACAM3, ITGAL, NCOA3, SKP1, MMP8, PTGER1, EGF, RYR3, ADAMTS5, NTF3, NR3C2, SULT1A3, KYAT1, TTF2, BRCA1, TNF, SDHA, DNAI1, PRKCE, CACNA1C, CLEC4G, CGA, CCNH, KRAS, MPO, NCOA6, S100B, FMO1, MMP13, KNG1, SLCO1A2, SLC22A3, TF, CP, MAP7, NTS, KRT18, GLRA3, BAAT, DBH, MMP2, ESD, MAP2K1, PLEK, GABBR1, ALDH18A1, AGXT, NPC1L1, SLC8A1, CPQ, SULT1E1, SLC22A4, MAP1LC3A, PSG2, CCNA2, MAOB, SLC12A5, DAGLA, AKAP13, FTH1, AKT1, PLCG1, TH, FADS3, ACVR1, CXCR4, PTBP1, CCND1, JUN, DNPEP, S100A8, LBR, GATB, PSAT1, GNRH1, ADPRH, FLG, PTS, CASP1, EPAS1, BCAT1, SLC12A1, PLA2G2A, CALCA, UCP1, SLC6A2, HSP90AA1, GOT1, ADCY10, NR1I3, AADAT, FADS2, SERPINE1, TACR1, ELN, CSN1S1, SLC22A7, KLF2, APP, EPB41, TPR, ABCG2, LPL, TLR2, TSPO, PEMT, TERT, MAP2, CTNNB1, GSTT1, CASP3, CHRNA7, SLC10A2, ABCD1, FFAR1, CACNB3, GAD2, CHRNB4, SELP, ZNF536, GRIN3A, PTPN6, KCNB2, CREB1, CFH, CYP2C19, F9, P4HB, BIRC5, CD14, CYP2R1, GABRG2, PRSS8, CYP2D6, DNAH8, GBA1, CYP2C18, ESR1, CACNB2, NR1H2, HNF4A, BRAF, GALR1, FAAH, SDHD, MMP3, LEO1, RPS6, CYP2A13, UGT1A10, SCT, KDM1A, SLCO1B3, PDE4A, KCNMA1, CYP27A1, STAT3, RYR2, TRPC1, APOH, CCL2, SCN9A, PROC, VHL, PDYN, MAPK10, SDHC, DSPP, FGF2, ADK, CA4, ADAMTSL1, ADORA2A, KCNN1, PCNA, AGTR2, KCNA7, UGT2B10, NXPH1, CAT, COX5A, KDR, PNPLA6, KCNA2, SLC12A2, RUNX1, PDX1, AOX1, CD79A, GRM7, CYP2A6, ACOT7, SCN7A, SOAT1, SYP, CHRNA3, BMP2, TUBA4A, PROS1, TMEM37, CDK2, TMPO, MYLK, SLCO2A1, SLC1A7, RNPC3, GSTP1, PLAU, GRIK3, HTR3B, MIF, CACNA1F, CYP11A1, SLC22A1, GPT, CCK, ITIH4, TGFA, FBN1, KCNB1, P2RX3, GRIN2C, AHSP, BCL2, HMOX1, CAPN2, SELL, ABAT, INHA, ELOVL3, RNASE3, FDPS, EPO, SLC12A6, PHOX2B, NOS2, MYH6, POR, GSS, GLRA1, CNR2, HRH1, OPRM1, SRGN, SIGMAR1, PFAS, SREBF2, GLRB, GRIA4, PPIC, HSF1, TLR4, APOA1, GLRA2, ADRB2, GABRB2, ANKK1, B3GAT1, BCAT2, PTH1R, ACSL1, RAC2, ABCA1, TRPV2, PNP, HINT1, GABRP, PPIB, CALU, GCLC, MCFD2, SLC1A1, KCNA5, GRIN2B, TXN, MME, GABRG1, IL4, SLC4A5, ABCG8, ATP1A2, QRSL1, FECH, ASPH, CES1, XIAP, GABRE, ALDH4A1, ADAMTS3, UGT1A3, CYB5R3, PADI4, IGF1, LIPG, PPP1R1B, NFKB1, FABP2, PPBP, EARS2, LIPE, GGT1, MBOAT7, HLA-DRB1, FASN, BGLAP, LIPC, ALOX5, OPRK1, TXNRD1, PDXDC1, BAD, SLC22A10, TAC1, CXADR, OPLAH, FEN1, LEPR, HRH3, FABP12, RNGTT, MTOR, RYR1, INS, CHRNA6, ADRB1, CYP3A7, HRAS, CYB5A, ABCG1, SLCO2B1, GJA1, ASIC3, TPMT, FGF4, ERBB2, F2RL1, CYP3A5, AGTR1, PNMT, SPP1, F10, FTCD, FPGS, IL1A, MBP, TNFRSF10B, PF4, DRD1, STAT5A, PRSS53, IL10, REN, KCND1, GLUL, DRD4, HSPA5, NOTCH1, RAB3IL1, CYP19A1, CYP2E1, IL9, LOC102724197, ACP1, IFNB1, KCNA6, NPR1, VKORC1L1, GAS6, CXCL10, AKAP1, PNOC, COMT, BAX, BEST1, SOD1, GHRL, ACSL4, SRD5A1, CA9, JAK2, MAT2B, IL1RAPL2, HSPA8, SELE, OXT, ASL, GFAP, SLC4A1, SUOX, CAMK2G, TYMP, GRM3, FOS, GRIN2A, GPAM, PTGS2, ADORA1, TAT, F8, CACNB1, SERPINA1, ABL1, APAF1, NQO1, CXCL8, TP53, PTHLH, MUC1, PTGER3, PIK3C2A, PRKCB, NOS3, STIM2, SLC22A2, GUSB, UGT1A4, ADGRL3, VKORC1, GABRR3, GFPT2, CCN2, FAS, UGT1A6, IFNG, FAHD1, ADA, GATA4, GABRA3, MAPK1, TOP2B, ABCG5, GATC, ICAM1, CDKN3, TFRC, SLC1A3, NGF, KCNH2, TIMP2, FOXG1, CACUL1, UGT1A9, DRD2, PTGS1, GLS, ELOVL2, CD163, CHRNA1, FABP5, LCT, CHRM1, SRC, CD36, CDC42, TRIM22, SLC25A22, HLA-DPA1, SLC9A3, PIK3CG, IL3, EGLN1, HGF, GARS1, ENOX2, TNFRSF11A, FADS1, SLC17A5, CTPS1, KRT8, CYBB, FABP4, OXA1L, SCN11A, BDKRB2, GDA, GRIA1, CHRNA10, ANG, CACNA1A, SLC18A2, PPARD, GC, CHRM3, SLC16A1, RIF1, GGT5, CYP2J2, AGXT2, SLC1A6, SUMO1, TRAF6, HSPA4, CYCS, CYP4F3, CEBPB, AGRN, CYP2A7, MAPK14, DDX5, CHGA, NOX4, SOD2, TM6SF2, PRL, EDNRA, TUBA3C, SPCS1, CHRNA9, PNPLA3, KEAP1, NGFR, PTK2B, PCK2, IL7, GABRA6, TBXA2R, KCNA4, CPOX, F2R, C1orf87, GABRB3, GALR2, TFAP2A, CFTR, LACTB, CD40, RAF1, ABCC2, IQCJ, GADD45A, IGF2, RASGRP1, IL1RN, ELANE, GGT6, GPHN, SLC12A7, MPG, GABRA4, TTR, PTGES2, PRKAB1, TLR7, CSF1, GRIA3, SCIN, PRKG1, XDH, TRAF3IP2, JAK1, IL6, CRH, TAC3, IVNS1ABP, CYP1B1, ACE, ADSL, GABRG3, JADE1, KRT1, GGT7, GRIN1, NOS1, MAPK7, IL1B, EPHX2, PPIG, EDN1, HBG2, CCR7, PTPN3, TPH1, MGP, GRM8, ANXA1, CAD, GLS2, MAPK3, ARRB2, LPA, GABRQ, GLYAT, SLC1A2, CEACAM5, TJP1, HPRT1, VDR, BECN1, SLC4A10, GOT2, CPT2, CYP4F11, FLT3, DPAGT1, SLC4A9, BDNF, CCKBR, TUBB, KLK1, SLC12A4, HPGD, CD63, NAT2, HDAC1, CFLAR, STX4, KCNJ5

Column: DataSheet5.XLSX-astaxanthin-elements
Caption: Click here for additional data file
Genes (254): SLC22A5, CYP1A2, CPT2, ITGA2B, NTS, SERPINC1, ACHE, YWHAH, MAOA, NPY, BDNF, ZFP42, PPIG, ATP1A2, GPT, PDE4A, GSTO1, MAP2, CAMK2G, CHRNA2, GSTM1, ACE, GFAP, SLC18A2, SOD1, GRM2, POMC, MMP1, ITIH4, CCND2, KRAS, FMO3, OPRD1, FGF2, SLC6A2, GRIN2D, SOD2, TNF, GABRA1, GRIN1, XIAP, PDYN, GHRL, CAV1, TJP1, TP53, LDLR, PLAU, HRH3, ICAM1, CYP2A6, APOE, RPS27A, DRD2, MTHFR, VEGFA, CYBB, EGF, GAD1, GRIN3A, CNR1, NLRP3, GPX4, GAD2, CD40LG, CDK6, GABRA2, CHAT, MTOR, SMAD3, DDIT3, GCLM, BIRC5, CXCR4, MYC, CHRNB2, PTGS2, MARK2, NGF, BCL2, AKT2, PIK3R2, PLAT, PNOC, ESR1, PIK3CA, P4HB, APP, CYP2B6, MAPK8, CCND1, RPS6KA5, PMP2, AKT1, CYP2D6, IL1A, GRIN2B, LOX, RYR1, ODC1, ADRB2, SNCA, OPRM1, MAPK10, FOS, GSTP1, ADRB1, HTRA2, TNNT2, CYP2C19, CYP2E1, IL1B, CES1, CTNNB1, NOS2, SIGMAR1, PIK3CG, POU5F1, CAT, PINK1, JUN, TAT, FABP3, HAX1, PARL, TH, F2, MAPT, CCL2, HPRT1, GRIA2, ABAT, CASP9, BIRC3, FMO1, TPH1, GRM1, APAF1, DRD3, DLD, GRIN2A, SRD5A1, GAL, SRC, FTH1, EGR1, CXCL8, GSK3B, GRP, MMP13, GRIN2C, SLC2A1, DRD1, SLC1A2, F7, SDHB, GRIN3B, CCK, GRM3, LYN, VCAM1, CDK4, DRD4, MAP2K4, ABCC2, GPX1, CREB1, CNR2, GABRA6, PRKN, ALOX15, PRL, CGB5, PIK3C2A, BRAF, GABBR1, SLC6A3, HSPA5, GSTT1, CHRNA7, PPARG, HMOX1, OPRK1, UCP2, CASP3, MB, ALPP, ABL1, FAAH, NOS1, PIK3R1, ANKK1, BECN1, GJA1, GDNF, SQSTM1, AKT3, NRG1, TRAP1, ARRB2, PCSK9, CHRNA4, NFKB1, CD209, COMT, KCNQ1, PRKCE, CCKBR, LBR, JAK1, GABRB2, SELP, GUSB, MAPK14, KCNH2, PSMC6, IGF1, ALOX5, DDR1, SIRT1, PENK, MAPK3, COX5A, IL6, NOX4, HSPA4, GRIA3, TNFRSF1A, ADORA2A, HCRT, STAT3, GABRG2, TAC1, ITPR1, CYB5A, AIFM1, BAX, ABCB1, MAOB, SETD2, PRKCD, MMP9, CASP8, KCNMA1, NFKBIA, DBH, ANXA5, CYP3A4, SLC6A4, TNFRSF8, POR, NR4A1, OXT, NQO1

Column: DataSheet5.XLSX-Krill_oil-elements; DataSheet4.XLSX-Sheet1-MMP2
Caption: Click here for additional data file
Genes (209): VEGFA, NRG1, KCNQ1, CYB5A, GSTO1, GDNF, DDIT3, DRD2, NQO1, GPT, TH, ESR1, APOE, POMC, MAPK8, GAD2, ANKK1, MAP2, CHRNB2, VCAM1, PIK3CG, DRD3, CYP1A2, NTS, PSMC6, CPT2, NLRP3, CAMK2G, ARRB2, GRM2, EGF, SLC22A5, JUN, HPRT1, AKT1, P4HB, GRIN2B, CCKBR, APAF1, GABRA6, CYBB, BAX, SQSTM1, NOS2, ABCC2, CD209, CGB5, GSTM1, PRKN, CREB1, MTHFR, ICAM1, ATP1A2, OPRK1, SLC1A2, SRC, GABRA1, GPX4, HRH3, ITIH4, GSK3B, TNF, GRIN2A, GRIN3A, PLAT, CAV1, RYR1, NFKB1, CXCL8, SNCA, GAL, GAD1, DRD1, HSPA5, TAT, FAAH, DRD4, MMP1, SOD2, PENK, MAOA, NOS1, GABBR1, PPARG, NGF, SRD5A1, NFKBIA, GFAP, CAT, BECN1, CYP2D6, PDE4A, SOD1, IL6, GPX1, OPRD1, PIK3R1, MAPT, TNFRSF1A, ADRB2, CNR1, GRIA3, CNR2, FMO3, CHRNA2, MTOR, GRIN3B, IL1B, FTH1, IL1A, KCNMA1, YWHAH, CASP9, GUSB, GRM3, OPRM1, PDYN, CES1, SLC6A4, FMO1, CTNNB1, OXT, CHRNA4, SLC18A2, PRKCE, PIK3CA, F2, AKT2, MAOB, GCLM, CASP8, ABCB1, CYP2E1, PRL, BDNF, SDHB, ABAT, BRAF, PNOC, ANXA5, TP53, TAC1, SLC6A3, MB, CYP3A4, ALPP, GSTT1, ADRB1, DBH, CXCR4, GRP, TPH1, COX5A, CHAT, FOS, FGF2, GRIN1, GSTP1, IGF1, ABL1, GRIA2, CHRNA7, MMP9, GRM1, SIRT1, NPY, COMT, HCRT, GRIN2D, POR, PIK3R2, KRAS, APP, ITPR1, DLD, MAPK10, MAPK14, MAP2K4, RPS27A, MAPK3, KCNH2, EGR1, GABRB2, PIK3C2A, PLAU, UCP2, SLC2A1, ACHE, FABP3, ACE, CYP2A6, SLC6A2, GRIN2C, CCK, CASP3, HSPA4, GABRG2, NR4A1, AKT3, GABRA2, ADORA2A, SIGMAR1, PPIG, BCL2, NOX4, HMOX1, SETD2, TJP1, GHRL

Column: DataSheet3.XLSX-Sheet1-Symbol
Caption: Click here for additional data file
Genes (421): CAT, GNL3, PSMA1, SETD2, SLC22A5, UBE2E3, GRIN3B, HTR2C, GABRA6, SGMS1, BRAF, PPIG, YWHAH, PVALB, ADRB3, CTNNA2, TENM1, FBXL17, DTNBP1, HRH3, UCP2, TP53, GAS2L1, SLC67A2, VCAM1, CYP1A2, MAPK8, TNFRSF1A, HTR2A, HSPA4, EGR1, CHRNB2, ADRA2C, CSPG5, PNOC, DRD4, NPY, CLRN3, GPT, ANKK1, FZD3, ESR1, MAP2K4, FOS, PI4KA, PAWR, AGT, HMOX1, KAT2B, GAD1, TENM3, TJP2, PCLO, NPY1R, DRD1, CHRNA4, FHIT, TAAR1, SLC6A3, TH, P4HB, SLC17A7, PYY, ATP1A2, MYLK3, SLC2A1, POMC, GARIN6, IL1B, CNTLN, DLD, PGAM1, CDK5, MMP2, F2, SLC26A6, NUDT6, ATXN3, SLC22A2, CASP8, KAT5, ARPP21, DAG1, PLAT, ACVRL1, CHRNA2, GSTT2, ITIH1, RHOD, HTR6, AKT2, CASP9, ERBB3, NOX4, PIK3CD, TPH1, PLXNA2, ACADVL, JUN, ABL1, PIK3R1, HP, TLR9, CDH8, SCN1A, MAP4, SOD2, GSTM1, PAX7, STX1A, CNR2, ACHE, SLC22A3, GRINA, BDNF, CYP2E1, FMO3, AMT, CD160, VEGFA, DISC1, ADRA2A, RPS27A, CCSER1, APOE, GFAP, BAP1, PICK1, FARP1, NRG1, PTPRN2, PEA15, BCL2, CYP2D6, ITPR1, JUNB, CAPZB, PRKAR2A, GAL, MTHFR, CYP2B6, TSNAXIP1, BAX, PIK3CG, CCK, RELN, NELL1, NEDD4L, MAPT, MT-CO1, KCNQ1, TUSC3, SDHB, FAAH, TPPP3, GRM1, PPARG, CASP3, BSN, MAPK3, BMPR2, CALB1, TJP1, GRIN2D, SLC18A1, ADRA1A, CARTPT, KCNK3, PIK3R2, CCDC146, SNX27, SMAD9, MB, PRKN, PITX3, SST, SIRT1, HPRT1, BSG, NRAS, PTPRA, NAT8, MTOR, PIK3C2B, OCLN, OPRM1, THADA, ACE, APP, ADCY3, CREB1, ADRB2, ITIH4, SNCA, CPT2, CLDN5, AKT3, PDE4A, KCTD8, LAMB2, PLAU, COMT, SGCZ, IL1A, CXCL8, TBP, HCRT, NFKBIA, DBH, GAD2, GABRG2, GABBR1, TXNDC5, PLXNB1, APAF1, GCLM, ABCB1, ARRB2, PRKCE, IL6, CAV1, LGALS1, DPYSL2, CHRNA7, ADRA1D, JAM2, PIK3CA, FKBP5, HTR3A, HCRTR2, GPRC6A, SLC1A2, MST1R, NPTN, MAOB, GRIN1, CYP2A6, ABCC2, SLC6A4, GRIA2, FABP3, TAC1, CDC25A, GDNF, KRAS, ARC, SLC29A4, GSTA1, AGBL4, MAP2, TNF, AGRP, ERCC6, GSTT1, IAPP, PGK1, MAOA, RPA1, SHISA5, IRF5, IGF1, BECN1, CDH13, GRM2, OPRD1, SLC18A3, CYB5A, GSTP1, DAO, CNTF, CSMD2, KCNMA1, GABRA1, METTL21A, KLHL25, CAMK2G, GSK3B, PRL, PLBD1, TMEM106B, ENTPD4, ADORA2A, GABRA2, GAPDH, NTS, CYBB, FEZ1, CLDN3, NFKB1, TRH, DRD2, GRIA3, ABAT, DRP2, CCL3, MGAT1, IGSF11, SEMA3B, SRC, FNTB, PSMC6, CGB5, GOT1, OPRL1, GSTO1, GRIN2C, MAPK10, NLRP3, NDUFS4, MC4R, LEF1, RGS4, SYT4, PIK3C2A, PROKR2, ICAM1, ANKS1B, NUPR1, ABCC1, RPTN, GRK3, KCNH2, ASPNAT, GRM5, FMO1, GNAI2, GHRL, CD209, RYR1, DDIT3, MMP1, GRIN2A, MAP1LC3A, TAT, SRD5A1, CCR5, TCN2, GRIN3A, SLC6A9, MAPK14, DRD3, GPX1, GRP, TRAPPC9, SIGMAR1, ALPP, LRRC37A, POR, NQO2, GRM3, XBP1, GABRB2, CDH7, CCKBR, PENK, GRIN2B, PDYN, MAPKAPK3, ALDH2, BMAL1, CNTNAP4, ADRA2B, AGBL1, NR4A1, SLC6A2, HTR1A, CCNT1, CTNNB1, CA8, SMARCC1, OXT, UCN2, NLRP1, GCG, PTPRE, ADRA1B, PIK3CB, NGF, USP4, GUSB, KCNJ6, CYP3A4, PIK3C2G, SQSTM1, HSPA5, CNR1, SLC18A2, SOD1, NBEAL2, NRTN, CES1, FGF2, COX5A, MMP9, PPP3CC, EGF, FTH1, ERBB4, WWOX, CDK5R1, PRODH, CSNK1E, AKT1, STAB1, CHAT, CAMKV, ANKRD31, ANXA5, NDUFA10, NQO1, OPRK1, GPX4, COL7A1, NOS1, DAOA, BMPR1B, IMPDH2, KLHL1, CXCR4, NOS2, ADRB1

Column: fphar-12-756822.nxml--Hub_gene_symbol
Caption: Figure 5B, and the hub gene symbols, full names, and functions are shown in **Table 1**  Detail information of hub genes involved in the neuroprotective effect of krill oil on METH-induced memory impairmentAKT1APPIL6CASP3MAPK8TNFBDNFMAPK3TRP53FOSCREB1CATMAPK14KRASDRD2JUNEGFIGF1THNGF
Genes (20): IL6, MAPK14, EGF, APP, MAPK3, FOS, TNF, NGF, DRD2, AKT1, BDNF, IGF1, CAT, CASP3, TP53, JUN, MAPK8, CREB1, TH, KRAS
